Paper: PMC13067999 (part 3 of 3)
Source: Rummagene, which extracts columns of genes from supplementary tables. Genes are given as human symbols even where the study used another organism, and not in the table's order.

Column: NIHMS2137280-supplement-Supplementary_Table_2.xlsx-H3K27me3_FDR_0_05_Log2FC_1-Unnamed_44
Genes (1484): A1BG, AADAT, ABAT, ABCA2, ABCB1, ABCB6, ABCG1, ABHD1, ABHD14A, ABHD14B, ABHD16B, ABHD2, ABHD5, ABI2, ABLIM1, ACE, ACER2, ACKR1, ACOT11, ACOX3, ACP5, ACSF3, ACTA2, ACTBL2, ACTN3, ACVR2A, ADAM28, ADAM9, ADAMTS1, ADCY6, ADGB, ADGRB2, ADGRG1, ADGRG5, ADGRL1, ADK, ADRA2A, AFAP1L1, AGAP3, AGBL3, AGFG2, AHDC1, AHNAK, AHR, AHSA1, AHSP, AIF1L, AJUBA, AK7, AKR1E2, AKT2, AKT3, ALDH5A1, ALG11, ALOX5AP, ALOXE3, AMPD2, AMPD3, ANGPTL8, ANK3, ANKRD11, ANKRD18B, ANKRD31, ANKRD33B, ANKRD44, ANKRD6, ANKRD65, ANLN, ANO8, ANPEP, ANXA10, ANXA3, AOPEP, AP1G2, AP3M2, APOD, AQP10, ARHGAP15, ARHGAP20, ARHGAP22, ARHGAP5, ARHGEF12, ARHGEF19, ARHGEF3, ARHGEF39, ARID1B, ARID3B, ARL10, ARL8B, ARMC2, ARNT2, ARTN, ARVCF, AS3MT, ASAP3, ASB2, ASCL2, ASXL2, ATAD2, ATG9A, ATL1, ATOSA, ATP1B1, ATP2C1, ATP6V0E2, ATP7B, ATP9A, AVP, AVPR1B, AZIN1, B3GNT3, B3GNT9, B4GALT5, B9D2, BAALC, BACE2, BACH2, BAG2, BAG3, BAIAP2, BBS5, BCAS4, BCAT2, BCL2L10, BCL3, BCL7C, BCL9, BEND7, BEST1, BHLHE41, BHMT2, BIVM, BLM, BMERB1, BMP6, BRD1, BRD3, BRD8, BTBD17, BTBD8, BTNL8, C11orf21, C11orf65, C19orf12, C19orf73, C1GALT1C1L, C1S, C1orf21, C1orf216, C20orf204, C2CD4A, C2CD4D, C2orf78, C2orf81, C2orf92, C3orf80, C7orf25, C9orf50, CA11, CA5A, CABLES1, CABLES2, CACNB2, CACNB3, CALCOCO2, CALHM2, CALN1, CAMK1D, CAPN2, CARD11, CARMIL1, CARMIL2, CARMIL3, CARNS1, CASD1, CASP4, CASS4, CASTOR1, CASTOR2, CATSPERE, CAVIN1, CBARP, CBFA2T3, CBLC, CCDC102A, CCDC102B, CCDC112, CCDC148, CCDC154, CCDC180, CCDC181, CCDC183, CCDC30, CCDC42, CCDC78, CCL2, CCL3L3, CCN5, CCND2, CCNF, CD163L1, CD28, CD2AP, CD300LG, CD34, CD36, CD4, CD5, CD53, CD6, CD7, CD9, CDC14A, CDC14B, CDC23, CDC42BPA, CDC42EP5, CDHR5, CDKAL1, CDKN1C, CDR2L, CDSN, CDYL, CDYL2, CEACAM1, CEACAM4, CEBPA, CEBPB, CELA1, CENPK, CENPV, CEP112, CEP170B, CEP72, CFAP263, CFAP57, CFAP73, CFAP97, CFAP97D1, CGREF1, CHAF1B, CHCHD10, CHCHD4, CHKA, CHLSN, CHP1, CHRM3, CHRNA5, CHST10, CHSY1, CIAO3, CIMAP2, CIMIP6, CIZ1, CKAP5, CKB, CLCN1, CLCN2, CLDN5, CLDN6, CLDN9, CLIC3, CLIC4, CLP1, CLPSL2, CLSTN3, CLU, CLUL1, CMTM8, CNGB1, CNN2, CNN3, CNNM1, CNNM4, COA8, COL11A2, COL14A1, COL16A1, COL24A1, COL5A1, COMMD2, CORO2A, COX16, COX18, COX4I2, CPA5, CPEB1, CPXM1, CRACD, CRB3, CRHBP, CRLF3, CRPPA, CRTAM, CRYGD, CRYM, CRYZ, CSF2, CSNK1D, CSNK2A1, CTNNB1, CTR9, CTSD, CTSF, CUBN, CUX1, CXXC5, CYB561, CYB5B, CYB5R4, CYP11A1, CYP3A43, CYP3A7-CYP3A51P, CYP4F22, DBN1, DBNDD2, DCDC2, DCLK2, DCST1, DCST2, DCTD, DDX10, DDX6, DDX60, DENND2C, DGCR6L, DHRS12, DHRS2, DIPK1B, DIRAS1, DISC1, DKKL1, DLG1, DLK1, DMC1, DMGDH, DMTN, DNAH2, DNAH3, DNAJB8, DNAJC6, DNAL1, DNM1, DNM3, DNMT3A, DNMT3L, DNPH1, DOCK3, DOCK6, DOCK7, DOK2, DOK4, DSG2, DTD1, DTNB, DTX3, DUS3L, DUS4L, DUSP15, DUSP19, DUSP23, DYNLL2, DYNLT5, DYRK1A, DZIP1L, EBF4, EBNA1BP2, ECHDC3, EDARADD, EEA1, EEFSEC, EEIG1, EEIG2, EFCC1, EFNA1, EFNB2, EGF, EGFL7, EHD2, EID1, ELF5, ELMO2, ELMOD2, ELN, ELOVL6, ELOVL7, EMC2, EMID1, EML2, EML5, EML6, EMSY, ENKUR, ENOX1, ENTPD7, EPB41L5, EPDR1, EPHB4, EPHB6, EPHX2, EPOR, EREG, ERF, ERG, ERH, ESAM, ESR2, ESRP2, ETFBKMT, ETNK2, ETS1, ETS2, EVA1B, EVA1C, EXD3, EXOC4, EXOC6B, EXT1, EXTL3, F2R, F2RL1, FA2H, FAAP20, FAM110B, FAM124B, FAM131C, FAM169A, FAM171A2, FAM174A, FAM174B, FAM178B, FAM184A, FAM229A, FAM234B, FAM78A, FAM81B, FAM89A, FAT4, FBN1, FBXL18, FBXL2, FBXO17, FBXO3, FBXO31, FCER1G, FCGR2B, FCGR2C, FCMR, FCRL6, FCRLA, FER1L6, FFAR2, FGD5, FGF18, FGF21, FGF6, FGFR3, FGGY, FHAD1, FHIP2B, FHL2, FHOD1, FKBP10, FKTN, FLYWCH2, FNBP1L, FNDC11, FNIP1, FOSL1, FOXA3, FOXN3, FOXO1, FOXO3, FREM1, FREM3, FRY, FSCN1, FTH1, FURIN, FUT2, FUT6, FUT7, FXN, FZD7, G2E3, GABBR1, GAL3ST4, GALNT11, GALNT5, GALNT6, GALNTL5, GALR3, GAPDHS, GARIN4, GAS2L2, GATA2, GBP4, GBP5, GCDH, GCNT4, GCSAML, GDF15, GFI1B, GGH, GIMAP7, GIPC2, GIPC3, GIT1, GJC2, GKN2, GLI4, GLIS2, GMPR, GNA11, GNA12, GNAI1, GNG7, GOLGA4, GOLGA8A, GOLIM4, GORAB, GOSR2, GOT1, GP9, GPAT3, GPBP1, GPER1, GPR108, GPR146, GPR162, GPR22, GPX7, GRHL1, GRID2IP, GRK4, GSE1, GSG1, GSN, GSTM3, GSTM4, GTF2B, GTF2E2, GTF2H5, GTF2IRD1, GTF2IRD2, GTF3C5, GTPBP3, GUCY1A1, GUCY2D, GUSB, GYPB, H1-0, H1-7, H2AC25, H3-3A, HACL2, HAGHL, HAPLN3, HAUS4, HDAC10, HELZ2, HENMT1, HEPACAM, HES1, HINT1, HIP1R, HIRA, HIVEP3, HLA-C, HLCS, HLF, HMGA2, HMGN1, HMGN2, HMGN4, HNRNPD, HOMER2, HOOK1, HOPX, HORMAD2, HOXA5, HOXA6, HOXA7, HOXA9, HOXB1, HOXB2, HOXB3, HOXB4, HOXB5, HOXB6, HPDL, HRC, HS2ST1, HSD17B4, HSF5, HSPA4, HSPA4L, HSPG2, HTR1D, HTRA3, IBA57, ICAM1, ICAM4, ICAM5, IDNK, IER5L, IFITM10, IFNA14, IFNL3, IFNL4, IFT140, IFT43, IFT74, IGFBP6, IGLL1, IGLL5, IGSF22, IHO1, IL10, IL12RB2, IL15, IL17D, IL17REL, IL18R1, IL3, IL33R, IL34, IL36R, IL36RN, INHA, INPP4A, INPP4B, INPP5A, IQSEC3, IRAG1, IRF2BP1, IRF2BPL, IRGM, ISYNA1, ITGA2, ITGA2B, ITGA3, ITGA6, ITGA9, ITGB3, ITGB4, ITGB8, ITPKA, ITPR2, JADE1, JAG1, JAM3, JCAD, JHY, JMY, JRK, JRKL, KCNJ4, KCNK16, KCNK17, KCNMB4, KCNQ1, KDELR3, KDM3A, KDM4E, KHDRBS2, KIAA1191, KIAA1549, KIF13B, KIF21A, KIF5A, KIF7, KIFAP3, KIFC1, KIFC3, KISS1, KIT, KL, KLC1, KLF1, KLF5, KLF7, KLHL30, KLHL6, KLHL7, KMT5B, KRAS, KRT8, KRT81, KRTAP5-6, LACC1, LAG3, LAPTM4B, LARP6, LATS2, LBH, LCA5L, LCE1D, LCN10, LCN6, LDHD, LEP, LFNG, LGMN, LHX6, LIAT1, LIMCH1, LIMD1, LIME1, LIPE, LIPF, LIPK, LIPM, LKAAEAR1, LLGL2, LMLN, LMNA, LMNTD1, LMO7, LMTK1, LMTK2, LMTK3, LONRF2, LOXL1, LOXL3, LPAR1, LPAR5, LRATD2, LRBA, LRCH4, LRMDA, LRP5, LRRC1, LRRC27, LRRC32, LRRC49, LRRC71, LRRC75A, LRRC75B, LRRC9, LRRK1, LRRN1, LRRN4CL, LSM4, LSM7, LSP1, LSR, LY6E, LYPD3, LYSMD4, LZTS3, MAFF, MALL, MAN1A1, MAP3K2, MAP4K5, MAPK11, MAPK12, MAPK6, MAPRE3, MAT2B, MCF2L, MCF2L2, MCTP1, MECOM, MED12L, MED23, MED6, MEIKIN, MEIS1, MELTF, MEP1A, MEST, METRNL, METTL24, MEX3A, MFAP2, MFAP3L, MGA, MGAT3, MGLL, MICOS10-NBL1, MIXL1, MKLN1, MKRN1, MLC1, MLF2, MMP11, MMP2, MMP28, MN1, MNMIP1, MOB3A, MOBP, MORN1, MPP3, MPPED2, MPRIP, MPV17L, MPZL1, MRAS, MRGPRE, MROH6, MRPS9, MRRF, MSANTD3-TMEFF1, MSRB3, MTDH, MTHFD1, MTPAP, MTSS2, MUCL1, MYADML2, MYCN, MYCT1, MYH10, MYH11, MYLK4, MZB1, NAALADL2, NACC2, NAE1, NAGLU, NANOS3, NBEA, NBL1, NBPF11, NCBP3, NCKAP1, NCMAP, NCOR2, NDRG2, NDUFA8, NDUFS4, NECAP2, NECTIN4, NEGR1, NEIL2, NEK1, NEK5, NEURL3, NFAT5, NFATC1, NFATC2, NFATC4, NFE2L3, NFIA, NHERF2, NHSL1, NHSL3, NIPBL, NKX2-3, NKX3-1, NLGN2, NLRC3, NLRP14, NME9, NMUR1, NOP58, NOTCH1, NOTCH4, NOX3, NOXA1, NPBWR2, NPIPB15, NPM2, NPR3, NR2F6, NRARP, NRGN, NRTN, NSD1, NSFL1C, NSMAF, NT5M, NTMT1, NUCB1, NUCB2, NUDT19, NUDT5, NUFIP2, NUMBL, NUP210L, NUP35, NXNL2, NXPH3, NYAP1, NYNRIN, OAF, OBSCN, OBSL1, OCLN, OCSTAMP, ODF4, OLFML2A, OLIG1, OPRL1, OPTN, OR10G7, OR1A2, OR1D5, OR2AK2, OR2C3, OR2H2, OR2L13, OR2L5, OR3A1, OR4D1, OR4D2, OR51F2, OR51V1, OR52N4, OR7A17, OR7C2, OS9, OSM, OXSR1, OXT, P3H3, P3H4, P4HA2, PALM, PANX2, PAPSS1, PAQR5, PARD6B, PAWR, PBX1, PCBP4, PCLO, PCNX2, PDE11A, PDE1B, PDE3A, PDE5A, PDK2, PDLIM4, PDLIM5, PDP2, PDPR, PDXK, PDZD2, PDZK1IP1, PECR, PFKM, PGAP4, PGLYRP4, PGM5, PHF7, PHLDA3, PIANP, PICALM, PIK3R3, PIP4K2C, PIP5K1B, PIP5K1C, PITPNM2, PIWIL3, PLA2G6, PLA2R1, PLAT, PLCB1, PLCB4, PLD4, PLEKHA6, PLEKHB1, PLEKHF1, PLEKHG6, PLEKHM3, PLOD2, PLPP3, PLPPR2, PLXDC2, PMEPA1, PML, PNMT, POLR2F, POLR2L, POM121, POMZP3, PPA2, PPBP, PPCDC, PPEF2, PPFIA3, PPP1CA, PPP1R12A, PPP1R12B, PPP1R15B, PPP1R26, PPP1R9A, PPP2R3A, PPT1, PPT2, PRDM11, PRDM16, PRDM7, PRELID3A, PREX2, PRKAA2, PRKAG2, PRKAR1B, PRKCZ, PRKG2, PRM1, PROB1, PROM1, PRR36, PRR5, PRRT1, PRSS1, PRSS2, PRTFDC1, PRXL2C, PSCA, PSEN2, PSMB2, PTCH2, PTGIR, PTGS1, PTK2, PTK6, PTMS, PTP4A3, PTPN1, PTPN7, PUF60, PVALEF, PWWP2B, PXDC1, R3HDM1, RAB19, RABGAP1L, RABIF, RAD51B, RAI1, RALGPS2, RAMP1, RANBP17, RAP1GAP, RAPGEF6, RARA, RARG, RARRES2, RASA3, RASAL2, RASSF6, RASSF8, RAVER2, RBFOX2, RBM28, RBP2, RBP5, RBPMS, RCOR2, RCSD1, REN, RFLNA, RFTN1, RFX3, RFX8, RGS1, RGS17, RGS19, RHBDF1, RHBDL3, RHPN1, RILPL1, RIN3, RING1, RIOK2, RIPK3, RIPOR3, RMI2, RNASEH2B, RND2, RNF103, RNF126, RNF144B, RNF150, RNF220, RNF43, RNGTT, RNH1, RPL5, RPP25, RPS6KA1, RPS6KA5, RREB1, RSPH6A, RTEL1, RUBCN, RUNX3, RXRA, RXRB, RYR3, S100B, SACK1A, SACK1G, SAMD12, SAMD14, SAP25, SARDH, SARM1, SARS2, SBK3, SBSN, SCAF4, SCAMP5, SCD, SCGB2A2, SCML4, SCN9A, SCOC, SCT, SDC4, SDK2, SDR9C7, SDS, SEC61A2, SECISBP2L, SEL1L3, SELP, SEMA4C, SEMA6C, SEMA7A, SERAC1, SERP2, SERPINE1, SERPINI1, SERPINI2, SETBP1, SFRP4, SGIP1, SGSM1, SH2B3, SH2D2A, SH3BGR, SH3BP2, SH3BP4, SH3RF1, SHANK3, SHC4, SHPRH, SIDT1, SIGIRR, SIGLEC15, SIGLEC8, SIL1, SIRPA, SKAP1, SKI, SKIDA1, SLC12A9, SLC16A7, SLC16A9, SLC17A3, SLC18A2, SLC1A6, SLC22A15, SLC22A17, SLC24A3, SLC25A23, SLC25A24, SLC25A28, SLC25A38, SLC27A2, SLC29A3, SLC2A1, SLC2A4, SLC2A4RG, SLC2A6, SLC35C1, SLC35G2, SLC39A3, SLC40A1, SLC45A3, SLC45A4, SLC48A1, SLC4A8, SLC52A3, SLC5A10, SLC5A9, SLC7A8, SLC8A3, SLC9A5, SLC9A8, SLCO4A1, SLFN13, SLK, SMAD5, SMIM1, SMKR1, SMTN, SMYD3, SNAP47, SNED1, SNRPD3, SNURF, SNX10, SNX3, SOCS2, SOCS3, SOCS5, SORBS1, SORBS3, SOX18, SP4, SPA17, SPACA6, SPATA12, SPATA16, SPDYE3, SPDYE6, SPECC1, SPINT2, SPMIP6, SPNS2, SPOCD1, SPOCK3, SPRED2, SPRR2A, SPRR2F, SPRY1, SPRY2, SPRYD3, SPTBN1, SQSTM1, SRGAP1, SRMS, SSBP3, SSBP4, SSH1, SSMEM1, SSPN, SSU72, ST3GAL3, ST6GAL1, ST6GAL2, ST8SIA6, STAC, STARD10, STARD9, STIL, STK11IP, STK17B, STK32C, STMN3, STOML1, STON2, STRN3, STX11, STX8, STXBP1, STXBP4, STYK1, SUMF1, SUMO1, SVOPL, SYDE1, SYDE2, SYMPK, SYN3, SYNC, SYNGAP1, SYNJ2, SYT8, TAAR6, TAAR8, TAB2, TACC1, TACC3, TAF15, TAF2, TAFA2, TAL1, TAMALIN, TANC1, TANGO2, TAOK1, TBC1D16, TBKBP1, TC2N, TCAF1, TCEA2, TCF15, TCP10L, TDRD10, TEAD2, TEAD3, TEC, TENT4A, TEX10, TEX44, TFEC, TFF3, TG, TGFB1I1, TGFB3, TGM7, THAP10, THRB, THTPA, TIMP3, TJP2, TLCD2, TLCD3A, TLCD5, TLE3, TM6SF1, TMBIM6, TMC7, TMCC3, TMEFF1, TMEM131, TMEM14A, TMEM150C, TMEM163, TMEM204, TMEM231, TMEM235, TMEM240, TMEM25, TMEM252, TMEM256, TMEM278, TMEM51, TMEM65, TMOD1, TMPRSS9, TMX1, TNFAIP8, TNFRSF10D, TNFRSF11A, TNFRSF12A, TNFRSF18, TNFRSF21, TNFRSF4, TNFSF10, TNFSF12, TNFSF4, TNIK, TNIP2, TNK1, TNNC2, TNPO1, TNPO3, TNRC18, TNRC6C, TNS1, TOP6BL, TOR4A, TOX, TP53TG5, TPPP2, TPTEP2-CSNK1E, TREH, TRIM11, TRIM2, TRIM24, TRIM47, TRIM62, TRIM73, TRIM9, TRIP10, TRPC1, TRPM4, TRPS1, TRPV2, TRPV3, TSC22D1, TSGA10, TSLIG1, TSPAN1, TSPAN12, TSPAN16, TSPAN32, TSPAN4, TSPOAP1, TSPYL5, TSSK3, TTC22, TTC9, TTLL10, TTLL9, TUBB4A, TULP2, TUT7, TXNDC8, TYW2, UAP1L1, UBAP1, UBASH3A, UBB, UBE2E3, UBE2F, UBL7, UCHL1, ULK4, UMAD1, UNC13B, UNC5B, UPK2, UPP1, USHBP1, USP30, UTP6, UVRAG, VAT1, VDAC1, VMA12, VPS45, VSIG2, VSTM5, VTN, VWA1, VWA5A, VWCE, VWDE, VWF, WDR18, WDR54, WDR59, WDR81, WEE2, WWC2, WWOX, WWP1, WWTR1, XAF1, XIRP2, XKR5, XPO7, XYLT2, YES1, YIPF5, YPEL4, ZBED4, ZBTB16, ZBTB18, ZBTB20, ZBTB32, ZBTB38, ZBTB46, ZBTB8A, ZBTB8B, ZC3H12C, ZDHHC14, ZDHHC23, ZFAND1, ZFAND2B, ZFAND3, ZFPM1, ZNF214, ZNF215, ZNF3, ZNF300, ZNF334, ZNF335, ZNF343, ZNF362, ZNF385C, ZNF385D, ZNF395, ZNF429, ZNF445, ZNF496, ZNF497, ZNF507, ZNF510, ZNF512B, ZNF521, ZNF532, ZNF579, ZNF629, ZNF664, ZNF691, ZNF695, ZNF778, ZNF827, ZNF853, ZSCAN12, ZSCAN9, ZSWIM5
